Paper: PMC9972404
Source: Rummagene, which extracts columns of genes from supplementary tables. Genes are given as human symbols even where the study used another organism, and not in the table's order.

Column: mmc2.xlsx-Tabelle1-Gene
Caption: sgRNA sequence by up to four nucleotides were considered. Altogether, 112 off-targets were predicted (**Table S2**)  Table S2. Off-targets predicted by CRISPOR (see excel table)
Genes (29): NR2C2, NF1, RNF128, ACOXL, SUN3, BRINP1, COL6A6, AKT3, FGF13, PRMT3, HPD, TSHZ3, SSH2, MCU, CNTN4, SLC71A1, L3MBTL4, CYP2C19, ST6GALNAC3, TEX11, DCC, TBC1D9B, FBXO15, SPRED1, CHIC1, NYAP2, CECR2, MAD1L1, MAST4

Column: mmc3.xlsx-Tabelle1-Gene
Caption: Twenty-four off-target sites with a “high” or “low” potential (or risk score) were predicted (**Table S3**)  Table S3. Off-targets predicted by CrispRGold (see excel table)
Genes (13): FGF13, CHIC1, OSBP2, SYNPO2, ST6GALNAC3, MAP7, LILRB1, NHS, FAM47E, CAAP1, SLC71A1, TEX11, AGBL4
